Gene lists read by software from the paper's tables and supplementary files (Rummagene). Names were converted to human gene symbols, whatever the organism studied; row order is not kept.

Genes (6): ADRB2, ADRB1, COMT, MAOA, MAOB, B2M
Column: ADVS-9999-e24193-s001.pdf-2-gene; ADVS-13-e24193-s001.pdf-2-gene

Genes (36): DBH, DRD4, CREB1, ADCY10, BCL2A1, ALDH2, CXCR1, ADCY9, DRD1, C5AR1, CREB5, DRD2, AKT2, ADCY4, ADCY2, ADCY6, ELANE, CXCR2, ARRB2, CTNNB1, DRD5, ADRB1, CSF3R, CREB3, COMT, ADRB2, ADCY7, ADCY5, AKT3, DDC, DRD3, ADCY8, ALDH1B1, ADCY3, AKT1, ALDH3A2
Column: ADVS-9999-e24193-s001.pdf-6-Gene; ADVS-9999-e24193-s001.pdf-6-Unnamed_2; ADVS-13-e24193-s001.pdf-6-Gene; ADVS-13-e24193-s001.pdf-6-Unnamed_2

Genes (34): ILK, IL6, PLCB3, PLCB1, HTR5A, MAOA, HTR4, HTR1F, IL1B, HTR1D, FUT4, PLCB2, HTR2C, ITGB2, HTR6, FPR1, IL1R2, ITGAM, MAOB, PLCB4, IRAK3, HTR1E, GSK3B, HTR2A, MPO, IL1R1, HTR7, GSK3A, PAH, NFKBIA, HTR2B, HTR1B, MMP9, FCGR3A
Column: ADVS-9999-e24193-s001.pdf-7-Gene_Symbol; ADVS-9999-e24193-s001.pdf-7-Ensembl_ID; ADVS-13-e24193-s001.pdf-7-Gene_Symbol; ADVS-13-e24193-s001.pdf-7-Ensembl_ID

Genes (32): PLCH2, PRKCA, PPP1CB, PPP2CA, PRKCE, PRKACB, PRKAR2B, PLCG2, PRKAR2A, PRTN3, PNMT, S100A12, PRKACA, PRKAR1A, PRKCD, PLCE1, PRKCH, PLCD3, PLCL2, PRKACG, PRKCZ, PTGS2, PRKCQ, PRKCB, PLCG1, PPP1CC, PLCZ1, PLCL1, PRKCI, PPP1CA, PLCD4, PPP1R1B
Column: ADVS-9999-e24193-s001.pdf-8-Gene_Symbol; ADVS-9999-e24193-s001.pdf-8-Ensembl_ID; ADVS-13-e24193-s001.pdf-8-Gene_Symbol; ADVS-13-e24193-s001.pdf-8-Ensembl_ID

Genes (6): S100A9, TNF, SLC6A3, TLR4, S100A8, TH
Column: ADVS-9999-e24193-s001.pdf-9-Gene_Symbol; ADVS-9999-e24193-s001.pdf-9-Ensembl_ID; ADVS-13-e24193-s001.pdf-9-Gene_Symbol; ADVS-13-e24193-s001.pdf-9-Ensembl_ID

Genes (11): HTR1B, HTR2C, HTR1A, HTR1D, HTR5A, HTR1E, HTR2B, HTR6, HTR4, HTR2A, HTR1F
Column: ADVS-9999-e24193-s001.pdf-10-Gene; ADVS-13-e24193-s001.pdf-10-Gene

Genes (22): S100A12, CXCR2, IL1R1, BCL2A1, ELANE, CSF3R, PTGS2, MPO, CXCR1, ITGB2, IL6, ITGAM, FCGR3A, FPR1, MMP9, FUT4, C5AR1, IL1R2, IRAK3, PRTN3, IL1B, NFKBIA
Column: ADVS-9999-e24193-s001.pdf-11-Gene; ADVS-13-e24193-s001.pdf-11-Gene

Paper: PMC13336083
